Paper: PMC12259330
Source: Rummagene, which extracts columns of genes from supplementary tables. Genes are given as human symbols even where the study used another organism, and not in the table's order.

Column: BMRI2025-8892801.nxml-Table_4-Gene_symbol
Genes (60): ACHE ADRA1A AKR1C2 ALOX15 ALOX5 CDC25B CES1 CES2 CNR1 CNR2 CTSB CYP1A2 CYP2C19 CYP3A4 EDNRA ENPP2 EPHX2 FAAH FABP3 GABBR1 GLI1 GLI2 GSR GSTK1 HMGCR KDM4A LDLR MAOB MGLL NAAA P2RX7 PDE4A PDE4D PDE5A PLA2G1B PLA2G2A PLA2G4A POLB PPARA PPARD PPARG PRKCA PTGER2 PTGER3 PTGFR PTGS1 PTGS2 PTPN13 RAPGEF4 RARB RGS4 RORA SHBG SLC6A2 SLC6A4 SPHK1 SQLE THRA TLR4 TRPV1
